Paper: PMC12670169
Source: Rummagene, which extracts columns of genes from supplementary tables. Genes are given as human symbols even where the study used another organism, and not in the table's order.

Column: nihms-2125791.nxml-Table_1-PRR
Genes (6): TLR4, IFIH1, RIGI, NLRP3, TLR3, TLR2
